Source: Rummagene, which extracts columns of genes from supplementary tables. Genes are given as human symbols even where the study used another organism, and not in the table's order.

Genes (24): ADAM12, ADH4, C3, C9, CD55, CEL, CTSF, GNRH2, HDGF, HPSE, HSP90B1, KLK13, MMP10, PDIA3, PLA2R1, RTN4R, SIGLEC12, SLAMF7, ST3GAL1, TGFB1, TNFRSF11A, TNFRSF6B, VEGFA, VIT
Column: 41598_2025_Article_93068.nxml-Table_1-exposure

Genes (13): ADH4, C9, CEL, CTSF, GNRH2, HDGF, HPSE, HSP90B1, KLK13, MMP10, PLA2R1, ST3GAL1, VIT
Column: 41598_2025_Article_93068.nxml-Table_2-exposure; 41598_2025_Article_93068.nxml-Table_6-exposure; 41598_2025_Article_93068.nxml-Table_7-exposure

Genes (12): ADH4, C9, CEL, CTSF, GNRH2, HPSE, HSP90B1, KLK13, MMP10, PLA2R1, ST3GAL1, VIT
Column: 41598_2025_Article_93068.nxml-Table_3-exposure; 41598_2025_Article_93068.nxml-Table_5-exposure

Genes (5): CEL, GNRH2, HPSE, KLK13, ST3GAL1
Column: 41598_2025_Article_93068.nxml-Table_8-exposure; 41598_2025_Article_93068.nxml-Table_9-Target

Genes (726): ACE, ACHE, ACP1, ACP5, ACP6, ADA2, ADAM12, ADAM19, ADAM22, ADAM23, ADAMTS13, ADGRE2, ADH4, ADH5, ADH7, ADIPOQ, ADM, AFM, AFP, AGT, AHSG, AKR1A1, AKR1B1, AKR1C1, AKR7A2, ALCAM, ALDH3A1, ALPG, ALPP, AMY1A, AMY2B, ANG, ANGPTL1, AOC1, AP1G2, APCS, APMAP, APOA1, APOA5, APOB, APOBEC3G, APOF, APOH, APOL1, ARFIP1, ARHGAP1, ARSB, ART3, ART4, ASIP, ASPH, ASPN, ATP1B2, AZU1, B3GALT6, B3GAT3, B3GLCT, B3GNT8, B4GALT1, B4GALT2, B4GALT6, BCAN, BOC, BPI, BPIFA2, BPIFB1, BPNT2, BST1, BTD, BTNL8, C1QC, C1QL1, C1QTNF3, C1QTNF5, C1RL, C1orf56, C3, C4BPA, C5, C7, C9, CA1, CA10, CA13, CA3, CA6, CA8, CACNA2D3, CALCOCO2, CAPG, CASP3, CBLN1, CBLN4, CBR1, CBR3, CCDC126, CCL14, CCL15, CCL16, CCL18, CCL23, CCL25, CCL27, CCL3L1, CCL4, CCL4L1, CCL5, CCL8, CCN2, CCN4, CCN5, CCNH, CD14, CD177, CD200R1, CD274, CD300A, CD300C, CD300E, CD33, CD48, CD55, CD59, CD5L, CD7, CD8A, CDCP1, CDH11, CDNF, CDON, CEL, CFH, CFHR1, CFHR4, CFHR5, CFI, CHIT1, CHL1, CHRDL2, CHST12, CHST9, CKM, CLEC11A, CLEC12A, CLEC1B, CLEC3B, CLEC4C, CLIC5, CLMP, CLN5, CLPS, CNDP1, CNP, CNTFR, CNTN1, CNTN2, CNTN4, CNTN5, CNTNAP2, COCH, COL15A1, COL18A1, COL6A1, COLEC12, CP, CPA4, CPB1, CPB2, CPM, CPNE1, CPQ, CPXM1, CPZ, CREB3L4, CREG1, CRELD1, CRHBP, CRISP2, CRISPLD2, CRLF1, CROT, CRP, CRTAC1, CRTAM, CRYZ, CSF1, CSF2RB, CSGALNACT2, CST1, CST2, CST3, CST4, CST5, CST6, CST7, CTRB1, CTSB, CTSC, CTSD, CTSF, CTSH, CTSS, CXCL10, CXCL11, CXCL16, CXCL6, CYB5D2, CYTL1, DCBLD2, DEFA1, DEFB1, DEFB104A, DKK1, DKK2, DKK3, DLK1, DLL1, DNAJC30, DNER, DPEP1, DPP7, DPT, DSC2, DSG2, DUT, DYNLL2, EBI3, ECH1, ECM1, EDAR, EFEMP1, EGF, EMILIN3, ENDOU, ENPP5, ENPP7, ENTPD1, ENTPD5, EPHA2, EPHB2, EPHB6, ERAP1, ERAP2, ERLEC1, ERO1B, ESAM, ESD, EVA1C, F10, F11, F13B, F7, FABP1, FAH, FAM151A, FAM171B, FAM20A, FAM3B, FAM3D, FBLN1, FCER2, FCGR2B, FCGR3B, FCN1, FCN2, FCN3, FCRL1, FCRL3, FCRL4, FCRL6, FETUB, FGF2, FGFBP3, FGFR3, FGL1, FKBP7, FLRT2, FLRT3, FLT4, FMOD, FN1, FRZB, FSTL1, FTCD, FUT3, FUT5, FUT8, GAA, GALNT16, GALP, GDI2, GFRA1, GFRA2, GFRAL, GGH, GHR, GKN2, GLCE, GLO1, GLRX2, GLTPD2, GNLY, GNMT, GNPTG, GNRH2, GP1BA, GP5, GP6, GPC1, GPC5, GPNMB, GPX7, GRAMD1C, GRN, GSN, GSTA1, GSTM3, GSTO1, GSTP1, GZMM, H6PD, HAVCR2, HBZ, HDGF, HDHD2, HGFAC, HIBCH, HP, HPGDS, HPSE, HPX, HS6ST1, HSD17B14, HSP90B1, HSPB1, ICAM1, ICAM5, ICOSLG, IDO1, IDUA, IFI16, IFNAR1, IFNLR1, IGDCC4, IGF2R, IGFBP5, IGFBP7, IGFLR1, IGLL1, IL10RB, IL11RA, IL12B, IL12RB2, IL15RA, IL16, IL17RA, IL17RB, IL17RD, IL18, IL18R1, IL18RAP, IL1R1, IL1R2, IL1RAP, IL1RN, IL23R, IL27RA, IL36R, IL5RA, IL6ST, IL7, IL7R, INPP5B, ISG15, ISLR2, ITIH2, ITIH5, JAM3, KDR, KIAA1549L, KIAA2013, KLK10, KLK13, KLK7, KLK8, KLRB1, KNG1, KYAT3, LAG3, LAMC2, LANCL1, LBP, LCT, LEAP2, LECT2, LEPR, LGALS2, LGALS3, LGALS3BP, LGALS4, LGALS9, LGMN, LHB, LILRA3, LILRA4, LILRA5, LILRA6, LILRB1, LILRB2, LILRB5, LIPN, LMAN2L, LMNB1, LPA, LRIG3, LRP11, LRP12, LRP8, LRPAP1, LRRC15, LRRC4C, LRRN1, LSAMP, LY9, LYVE1, MAN1A2, MAN1C1, MAN2B2, MANBA, MANEA, MANF, MANSC1, MANSC4, MAPK13, MAPKAPK2, MATN4, MBL2, MCAM, METTL24, MFAP2, MFGE8, MGAT2, MGAT4B, MGP, MIA, MMP1, MMP10, MMP12, MMP7, MMP8, MMP9, MPO, MRC2, MSMB, MTHFS, MTRF1L, MXRA7, MYORG, NAAA, NAGK, NAGPA, NCAM1, NCAM2, NCR1, NEGR1, NELL1, NEO1, NFASC, NID2, NLGN2, NMB, NMRAL1, NOG, NPNT, NPPB, NPTX1, NPTXR, NPW, NQO1, NQO2, NRP1, NRP2, NT5C, NTM, NTN1, NTN4, NTNG1, NTRK3, NUDT12, NUDT9, OAF, OAS1, OBP2B, OLFM1, OLFM2, ORM1, OSCAR, OSMR, OXT, PAM, PATE4, PCBD1, PCDH9, PCOLCE, PCOLCE2, PCSK1, PCSK9, PCYOX1, PDCD1LG2, PDCD5, PDE5A, PDGFD, PDGFRB, PDIA3, PDIA5, PDLIM4, PEAR1, PEBP1, PENK, PF4V1, PGLYRP1, PGLYRP2, PGM1, PI3, PIANP, PIGR, PIP, PKDCC, PLA2G2A, PLA2R1, PLAT, PLAU, PLAUR, PLEKHA7, PLG, PLXNA1, PLXNB2, PLXNC1, PNLIPRP2, POFUT1, POFUT3, POGLUT1, POGLUT3, POMGNT2, POSTN, PPA1, PPID, PPIE, PPIL1, PPT1, PRCP, PRDX6, PREP, PROK2, PRSS22, PRSS57, PRTN3, PRXL2A, PSAP, PSAPL1, PSG3, PSG4, PSMB1, PTGDS, PTGFRN, PTGR1, PTHLH, PTN, PTPRU, PXDN, PYY, PZP, QDPR, QPCT, QPCTL, QSOX1, QSOX2, RAB6B, RARRES1, RARRES2, RBP4, RECQL, REG1A, REG3G, REG4, RELT, RET, RETN, RFESD, RGMA, RGMB, RIDA, RMDN1, RNASE1, RNASE2, RNASE3, RNASE4, RNASE6, RNPEP, ROR1, RPN1, RRM2B, RSPO3, RSPO4, RTN4R, S100A4, S100A7, SCARF1, SCARF2, SCG3, SCUBE1, SECTM1, SELL, SELP, SELPLG, SEMA3C, SEMA3E, SEMA3G, SEMA4C, SEMA4D, SEMA5A, SERPINA1, SERPINA11, SERPINA3, SERPINA4, SERPINE2, SERPINF1, SERPINF2, SFRP4, SFTPB, SHANK3, SHBG, SHMT1, SIGLEC12, SIGLEC14, SIGLEC6, SIGLEC7, SIGLEC9, SIRPA, SIRPB1, SIRPG, SLAMF7, SLITRK3, SMOC1, SMPD1, SNCA, SOD3, SPARCL1, SPATA20, SPINK1, SPINK2, SPINK5, SPINK6, SPINT2, SPINT3, SPOCK2, SPOCK3, SPON1, SPON2, SRL, ST3GAL1, ST3GAL6, ST6GALNAC6, SULT2A1, SVEP1, SWAP70, TAPBPL, TCN1, TCN2, TEK, TEPSIN, TF, TFF1, TGFB1, TGFBI, THBS2, THBS4, THSD1, TIE1, TIMP2, TIMP3, TIMP4, TIRAP, TMEM106B, TMEM132A, TMEM132C, TMEM132D, TMEM190, TNFAIP6, TNFRSF10B, TNFRSF11A, TNFRSF19, TNFRSF6B, TPST1, TPST2, TREM1, TREM2, TREML1, TREML2, TXNDC15, TYMP, TYRO3, UBASH3B, UCMA, UGT1A6, ULBP3, UNC5C, UNC5D, UROS, UST, UXS1, VAV1, VEGFA, VEGFC, VIT, VSIR, VWA2, VWC2, WARS1, WFDC1, WFDC5, WFIKKN1, WFIKKN2, XCL1, XXYLT1, ZG16B
Column: 41598_2025_93068_MOESM2_ESM.xlsx-Supplementary_Data_2-Unnamed_1

Genes (19): ADH4, C3, C9, CD55, CEL, CTSF, GNRH2, HDGF, HPSE, HSP90B1, KLK13, MMP10, PLA2R1, RTN4R, SIGLEC12, SLAMF7, ST3GAL1, VEGFA, VIT
Column: 41598_2025_93068_MOESM3_ESM.xlsx-Supplementary_Data_3-Unnamed_11; 41598_2025_93068_MOESM4_ESM.xlsx-Supplementary_Data_4-Supplementary_Data_4_The_final_included_SNPs_of_this_study

Paper: PMC11891310
